Paper: PMC11946337
Gene lists read by software from the paper's tables and supplementary files (Rummagene). Names were converted to human gene symbols, whatever the organism studied; row order is not kept.

Column: microorganisms-13-00689.nxml-Table_4-Target_Gene
Genes (19): IL17A, TJP1, IL1A, FABP2, IL6, SLC15A1, IL1B, TLR4, ACTB, IL10, H3-3A, TNF, MUC2, FOXP3, CXCL8, YWHAZ, SLC2A1, IL22, CLDN1

Column: microorganisms-13-00689.nxml-Table_8-Unnamed_0
Genes (6): IL1A, TLR4, CXCL8, SLC2A1, MUC2, TJP1
